Paper: PMC12218768
Source: Rummagene, which extracts columns of genes from supplementary tables. Genes are given as human symbols even where the study used another organism, and not in the table's order.

Column: fneur-16-1603125.nxml-Table_2-Viral_vector
Genes (10): GAD1, DDC, NGF, GDNF, NRTN, HTT, BDNF, GBA1, TERT, NDP
